Paper: PMC4991069
Gene lists read by software from the paper's tables and supplementary files (Rummagene). Names were converted to human gene symbols, whatever the organism studied; row order is not kept.

Column: 12906_2016_Article_1286.nxml--Unnamed_0
Caption: The overall results for the main effects of each model are provided in Table **3**  Results from the linear mixed model analyses for each cytokine for group (AC vs. YB) and time (0, 5, 10, 15, 20 min)IL-1βTimebIL-1RAIL-6IL-8IL-10IL-17IP-10MCP-1MIP-1bTNF-alpha
Genes (6): CCL2, CXCL10, IL10, IL17A, IL6, TNF
